Paper: PMC3293857
Source: Rummagene, which extracts columns of genes from supplementary tables. Genes are given as human symbols even where the study used another organism, and not in the table's order.

Column: pone.0032678.s002.xls-DG_ID_conversion-Gene_Name
Caption: access. The complete protein lists and relative analysis results are provided in tables S1, **S2**  gene identifiers extracted from a manually curated list of NF-κB-downstream genes [13] and from the Transcriptional Regulatory Elements Database (TRED; [83], [84]), and related protein unique identifiers (Uniprot IDs) obtained using online ID converter tools [85] used to compile DG dataset.(XLS)  Click here for additional data file
Genes (270): PDYN, CAV1, NGF, CCL22, MBP, PTX3, ERBB2, PTS, TNFSF10, C3, BGN, G6PD, PRDM1, TNC, TFPI2, GATA3, IL2RA, TNIP3, ICAM1, IL23A, SAA1, PRF1, IL11, TGM2, TPMT, CYP2E1, THBS2, CSF1, BCL2, UPK1B, BLNK, AGT, TRPC1, KRT15, LIPG, PTPN13, MMP3, OXTR, XIAP, GNAI2, EGR1, IRF4, STAT5A, BMP2, PRKCD, IFNB1, DPYD, REL, CTSB, CD274, FSTL3, PTEN, HLA-C, UCP2, NFKBIZ, NFKB2, ORM1, DCTN4, SUPV3L1, GUCY1A2, ENO2, CD86, GAD1, IL2, MUC2, CREB3, BMP4, IL1B, PDE7A, HAMP, NOS1, KDM6B, CTSL, TF, APOBEC2, APOC3, CDX1, IL17A, TNFRSF1B, NQO1, CXCL3, SH3BGRL, TNFSF15, CALCB, CFB, CCL20, CXCR5, RDH5, MX1, CYP27B1, KCNK5, ABCC6, ART1, ALOX12, CHI3L1, HAS1, ALOX5, ASS1, SPATA19, ADORA2A, LTA, OPN1SW, REV3L, IGFBP1, CXCL8, SERPINA2, HPSE, BACE1, PTPN1, LBP, BCL3, HGF, TIFA, ADH1A, NRG1, LAMB2, SNAI1, SELE, CR2, OLR1, CD3G, TACR1, SLC3A2, GADD45B, SLC2A5, CDKN1A, PLAU, HOXA9, IRF7, GCLM, DMP1, MYOZ1, BRCA2, MAP4K1, TNFAIP2, JUNB, CXCL10, ANGPT1, NFKBIE, OPRD1, FASLG, CCL23, XDH, IFI44L, ABCG8, CCR7, BMI1, CCL17, C2CD4A, CCL28, PLA2G4C, PIK3AP1, ABCB4, PTGS2, CXCR2, RIPK2, GCNT1, HIF1A, KITLG, ELF3, F11R, CCND1, RAG1, GRIN1, HBZ, AR, TRAF2, ATP1A2, KLF10, COL1A2, RBBP4, ABCB9, TICAM1, IL12B, CCL19, FN1, C1QTNF3, CX3CL1, ICOS, ADORA1, CD40, TWF2, NFKB1, CCND2, NCAM1, AFP, SKP2, SLC11A2, SERPINA3, TNFSF13B, AHCTF1, EGFR, IL10, CCL11, CD48, CD40LG, CD69, F8, MTHFR, RAG2, BDNF, SLC6A6, HSP90AA1, SELP, PGR, C4BPA, HSD11B2, G6PC1, E2F3, BDKRB1, SELENOS, MYC, DIO2, PENK, ADAM19, CD209, CD44, TRAF1, KRT6A, TERT, CSF3, UPP1, NR3C1, KRT3, PAFAH2, IER3, CDK6, BTK, CLDN2, AICDA, CXCL9, TGM1, TFEC, AMH, WNT10B, IL27, CYP7B1, CXCL11, UGGT1, TWIST1, CCL15, SCNN1A, CSF2, FGF8, DNAJC8, SDC4, PDGFB, IL1A, PGLYRP1, ABCA1, ST8SIA1, ABCB1, HBE1, DNASE1L2, AQP4, CCR5, SP7, THBS1, PTGIS, VEGFC, SERPINB1, PAX8, RELB, EPO, PIGR, NOS2, ST6GAL1, CCL1, CRP, MMP9

Column: pone.0032678.s002.xls-DG_ID_conversion-Ensembl_Gene
Genes (396): IL1A, TRAF1, VPS53, FASLG, IL15, NLRP2, ABCB1, NQO1, DEFB4A, TNFAIP2, SAA2, NFKBIZ, MYC, CDK6, AKR1C1, HSD11B2, WT1, PDGFB, AHCTF1, IFNB1, TNIP1, SDC4, TWIST1, PAFAH2, SUPV3L1, CD38, BNIP3, CYP7B1, CDKN1A, BTK, IL12A, F8, SOX9, TNFRSF4, MMP1, MDK, NR4A2, NFKBIE, CTSL, PDE7A, C4BPA, ST8SIA1, GCLC, RIPK2, CXCL8, IL27, PIGR, NFKB2, CXCL5, ENO2, ADORA2B, REV3L, NOD2, EGFR, PTS, ABCC6, PGR, PIK3AP1, G6PD, GADD45B, CTSB, KLK3, CSF1, KCNK5, BDNF, PLAU, RAG2, TREM1, LIPG, BMI1, TNFAIP3, PSME2, PLCD1, KRT6B, IRF7, SAA1, ABCG8, CD40, EBI3, ABCB4, TNFRSF9, BGN, ICOS, PTGS2, ADORA1, MADCAM1, CD274, IL1RN, CYP27B1, TNFSF10, PTHLH, NOS2, MBP, DIO2, HLA-G, NCAM1, IL9, IFI44L, PRL, GRIN2A, TRAF2, APOD, IGFBP2, SERPINE1, ENG, EPO, GRM2, PENK, KLF10, POMC, APOE, CXCR2, ASPH, MMP9, TP53, ARFRP1, RDH5, MYLK, ZNF366, STAT5A, F3, GUCY1A2, ABCB9, PTPN1, NR3C1, CCL11, SERPINE2, CD74, CD3G, IL11, IL12B, APOC3, CD86, FGF8, C3, LEF1, MAP4K1, HMOX1, PIGF, PYCARD, NOS1, IER2, CD48, GATA3, SELE, HBE1, SPATA19, BRCA2, PRDM1, APP, PPP5C, SLC11A2, KCNN2, ELF3, MYOZ1, HAS1, XIAP, EPHA1, ART1, TPMT, NPY1R, MT3, LYZ, AMH, PTGES, CD40LG, VIM, S100A6, MYB, IL17A, DPYD, CREB3, PGLYRP1, PAX8, CCND3, CXCR1, TFPI2, UPP1, IRF1, PLK3, VCAM1, CXCL10, PIK3CA, CD83, CSF2, MX1, RACK1, RBBP4, COL1A2, RAG1, THBS1, CXCL11, ADAM19, NGF, TGM1, TNFSF15, AFP, MMP3, DNASE1L2, CFLAR, WNT10B, GRIN1, IRF2, HBZ, IGFBP1, PIM1, BCL2L1, UPK1B, THBS2, SCNN1A, EDN1, NRG1, ATP1A2, KRT3, KRT15, SERPINA1, TGM2, TAP1, SKP2, TFF3, APOBEC2, CXCR5, F11R, ABCG5, PSMA2, EGR1, CCL19, E2F3, MTHFR, CCND2, CCND1, C2CD4A, BCL2, LCN2, AICDA, GBP1, CCL20, CD44, KRT5, CXCL1, G6PC1, OPN1SW, LBP, HSP90AA1, UCP2, CD80, CLDN2, KITLG, SAT1, SPP1, FCGRT, BMP4, KDM6B, CXCL9, REL, OLR1, AR, FAS, BLNK, PI3, ABCA1, GNRH2, ICAM1, CCR5, MUC2, CSF3, ANGPT1, ALOX5, SP7, CXCL3, HPSE, CCL28, SERPINA3, FSTL3, VEGFC, SH3BGRL, BMP2, IL1B, HOXA9, PDYN, IL32, YY1, SLC16A1, NUAK2, S100A4, BCL2A1, CRP, HAMP, GNAI2, SELP, TF, IFNG, CALCB, PLA2G4C, CDX1, IRF4, FABP6, OPRD1, GCLM, TNFSF13B, TRPC1, GAD1, DMP1, SERPINB1, IL13, SLC3A2, IL15RA, TNIP3, IL10, NFKBIA, BACE1, IL2, CYP2E1, TACR1, TICAM1, SLC6A6, FTH1, TLR2, B2M, ALOX12, PSME1, PTX3, ADORA2A, NFKB1, CASP4, PTEN, UGGT1, PTPN13, GCNT1, GSTP1, SOD1, BCL3, IL6, CXCL2, JUNB, OXTR, CD69, SLC2A5, TFEC, DUSP1, IL23A, FN1, AGT, BAX, LTF, HMGN1, PTGDS, TNC, PRF1, TIFA, GJB1, PRKCD, AQP4, PGK1, TERT, KISS1, IL2RA, CCL17, CAV1, CX3CL1, GZMB, SNAI1, HGF, BDKRB1, LGALS3, RELB, CD209, C1QTNF3, CCR7, PTGIS, ST6GAL1, XDH, ADH1A, UBE2M, CCL22, ASS1, FCER2, LAMB2, TNFRSF1B, S100A10, DCTN4, AGER, CALCA, OPRM1, HIF1A, IER3, CHI3L1, CCL2, INHBA, ERBB2, PTAFR, SELENOS, CR2, CCL1, CYP19A1, HSD17B8
